Gene lists read by software from the paper's tables and supplementary files (Rummagene). Names were converted to human gene symbols, whatever the organism studied; row order is not kept.

Genes (10): CD8A, TIGIT, B3GAT1, KLRG1, CD14, PTPRC, FAS, CD4, CD27, CD28
Column: HEM3-9-e70210-s001.docx-2-Marker

Genes (6): PTPRC, TIGIT, NCAM1, KLRG1, CD14, B3GAT1
Column: HEM3-9-e70210-s001.docx-4-Marker

Paper: PMC12497438
